Paper: PMC4085776
Gene lists read by software from the paper's tables and supplementary files (Rummagene). Names were converted to human gene symbols, whatever the organism studied; row order is not kept.

Column: v1.xml-Table_1-Gene
Genes (5): SLC12A6, EDNRA, ARID4B, PPP2R5C, GMFB

Column: v1.xml-Table_1-Gene_1
Genes (5): EIF4A2, LEMD3, CCDC117, SMAD5, RPL13A

Column: v1.xml-Table_1-Gene_2
Genes (5): SAP30L, CENPQ, MANEA, TIMM9, FAM76B

Column: v1.xml-Table_1-Gene_3
Genes (5): CRK, SDF2, ZNF644, MAOA, FOXN3
